Paper: PMC10897614
Source: Rummagene, which extracts columns of genes from supplementary tables. Genes are given as human symbols even where the study used another organism, and not in the table's order.

Column: mmc1.pdf-2-Unnamed_1; mmc8.pdf-62-Unnamed_1
Genes (8): CCR7, GZMB, GZMK, IL7R, LAG3, PDCD1, TCF7, TIGIT
